Paper: PMC11701147
Source: Rummagene, which extracts columns of genes from supplementary tables. Genes are given as human symbols even where the study used another organism, and not in the table's order.

Column: fphys-15-1513311.nxml-TABLE_2-Gene_target
Genes (10): CDKN1A CDKN2A EEF2 MYOD1 MYOG PAX7 SDC1 SDC2 SDC3 SDC4
